Paper: PMC3060341
Gene lists read by software from the paper's tables and supplementary files (Rummagene). Names were converted to human gene symbols, whatever the organism studied; row order is not kept.

Column: main.nxml--Mammalian_gene
Caption: zebrafish homologs of selected mammalian components of the autophagy regulatory pathway are listed in **Table 1**  Zebrafish homologs of key components of the autophagy pathwayAkt/Protein kinase B (Akt1)AMBRA1ATG10ATG12ATG16L1ATG3ATG4AATG4BATG4CATG4DATG5Isoform 2: NM_205618ATG7ATG9AATG9BBcl2Beclin1GabarapGβL/MLST8MAP1LC3AMAP1LC3BMAP1LC3CPTENptenbRaptorRhebRictorSQSTM1TORTSC1(tsc1b)TSC2Ulk1Ulk2UVRAGVPS45WIPI1
Genes (24): AMBRA1, ATG10, ATG12, ATG16L1, ATG3, ATG4A, ATG4B, ATG4C, ATG4D, ATG5, ATG7, ATG9A, ATG9B, MAP1LC3A, MAP1LC3B, MAP1LC3C, PTEN, RORC, SQSTM1, TSC1, TSC2, UVRAG, VPS45, WIPI1
